Paper: PMC6849318
Gene lists read by software from the paper's tables and supplementary files (Rummagene). Names were converted to human gene symbols, whatever the organism studied; row order is not kept.

Column: 41256_2019_124_MOESM3_ESM.docx-4-C1
Caption: The questionnaire for the patient survey is developed based on previous projects [29, **3**]  Patient Questionnaire
Genes (7): C6, C4A, C12orf57, C9, C7, C5, C3

Column: 41256_2019_124_MOESM3_ESM.docx-5-D1
Caption: The questionnaire for the patient survey is developed based on previous projects [29, **3**]  Patient Questionnaire
Genes (6): UBA7, DIO2, MAB21L3, DIO3, CENPX, ACKR2
